Paper: PMC12358259
Gene lists read by software from the paper's tables and supplementary files (Rummagene). Names were converted to human gene symbols, whatever the organism studied; row order is not kept.

Column: Image1.pdf-0-ABCA8
Genes (20): ABLIM1, BHMT2, C1S, CITED2, CKS2, DPT, FHL5, KIT, KLF2, LIFR, MAFB, MAP3K8, MS4A2, PAGE4, SATB2, SDC1, SPP1, TFPI, TOP2A, TYMS

Column: Image1.pdf-0-ZNF160
Genes (55): ADAM9, ANKRD28, ARHGAP29, ARHGAP5, CCNG2, CD74, CFHR1, CLK4, CORO2B, CTSC, DMXL1, DOCK4, EGR3, ELN, ENAH, FBN1, FGF13, GCH1, GDE1, GNB5, GOLGA6L9, HBG1, HDAC9, HLA-DPB1, HLA-DRB5, ING3, INSR, JMJD1C, LTBP2, LTBP3, MICAL3, NEK7, NRGN, NRN1, PBX1, PDLIM2, PDZRN3, PRKCZ, PXDC1, RAP1GAP2, RNF19B, RPS6KA5, SDC3, SNRPN, SSBP3, STAT3, STXBP1, SULT1A1, SYNE2, TBX3, TP53, TRMT11, ZCCHC2, ZNF302, ZNF432

Column: Image1.pdf-0-ARL4A
Genes (55): AHNAK2, C2CD2, CAPRIN1, CTF1, DAPP1, DPP6, DPYD, ELMO1, EPHX1, F8, FADS2, HEG1, HOPX, HOXA10, HOXD4, HPCAL1, HYAL1, ITIH5, JAG2, KLF10, LBR, LHX6, LOXL1, LRP5, LTBP1, MALL, MITF, MTUS1, NAMPT, NEDD9, NEK4, OSBPL1A, PDGFC, PDGFD, PDLIM1, PDZD2, PLP2, PMEPA1, PPIP5K2, PRPF39, PTPRO, RAMP2, RHOBTB1, SACS, SEMA3G, SERPING1, SMAGP, TPST2, TRIM34, TSC22D3, TSPAN15, TUBA4A, VASP, ZNF423, ZNF516

Column: Image1.pdf-0-ACSS3
Genes (54): ADD3, AKR1C2, AMIGO2, AMOTL2, APOL1, AR, ATF3, BDKRB2, C3, CD52, CHRDL1, COL6A2, CTSH, DENND2B, DUSP6, EPPK1, FZD7, GALNT7, GEM, GLUL, HLA-DRB1, HSD17B11, HSPB7, HYAL2, IER2, IFIT1, ITGA7, JUP, KANK1, KCNH2, LGALS3, MAFF, MCAM, MGLL, MXI1, NACC2, PDGFA, PIK3CA, PLAGL1, PLK2, POLI, PRKAR2B, PTPRF, RCAN2, RTN2, SMAD1, SOD3, SORBS3, SORL1, STK38L, SYNGR2, TJP2, TLE2, VLDLR

Column: Image1.pdf-0-EFEMP1
Genes (54): ACSL5, ANXA6, AQP1, BAX, BSG, CBX7, CD200, CLDN5, COL4A2, COTL1, ELP5, EMCN, FABP5, FAM110D, FARP1, FBLN5, FKBP10, GIMAP6, HOMER1, KCNN3, KDR, KLF4, LMO2, LOXL2, LPAR6, MAGED1, MAGED4B, MAN2B1, MEST, MFAP2, MMRN2, MX2, MYRIP, NID2, NONO, NPIPB3, NPM3, NR3C2, NUSAP1, PCNA, PDE2A, PECAM1, PEG10, RAMP3, RNASE4, SELP, SLC43A3, SOX17, STMN1, THEMIS2, TIE1, TOP2A, TP53I3, WASF1

Column: Image1.pdf-0-RRM2
Genes (52): C1QL1, CCNB1, CDC7, CDK1, CDKN2C, CKAP2, COL11A1, COL5A2, COL9A2, ECT2, ENC1, FHOD3, FZD2, GINS1, GMNN, HELLS, HMGB2, HMGB3, HMOX1, IFI30, KPNA2, LMNB1, MAFB, MCM2, MCM7, MICB, MTCL1, MTHFD2, NDC80, NETO2, NPTX2, NRAS, NT5DC2, OLFML2B, PAFAH1B3, PGD, PMAIP1, POLE2, RACGAP1, RRAGD, SAC3D1, SDC1, SHOX2, SPP1, TMSB15A, TRIP13, TUBB2B, TUBG1, UBE2C, ZNF365, ZWILCH, ZWINT

Column: Image1.pdf-1-DPT
Genes (14): ABLIM1, ALDH1A1, APOD, ATF3, C1R, C7, CITED2, CPA3, DUSP1, FOS, HBB, IGFBP6, RBP1, ZFPM2

Column: Image1.pdf-1-MICALL1
Genes (13): DDAH1, DOK5, FAM114A1, GOLGA8N, GSTM2, LGALS9, LUC7L3, MRC2, PER1, RBBP4, SERINC5, TNFSF13, VCAM1

Column: Image1.pdf-1-LY75
Genes (14): ARID5A, C1QTNF1, CSF2RB, EPS8L2, INPP5A, KLF7, LSR, NR3C1, PTPRE, RCBTB1, RHOB, TIMP3, UGP2, VEGFA

Column: Image1.pdf-1-AGL
Genes (14): CAND2, CHST2, COL18A1, EMP2, FCGBP, JUNB, LBH, LSP1, PLTP, PSMB9, SHC2, SLC16A1, SPON2, TNFAIP8

Column: Image1.pdf-1-PPP1R12B
Genes (14): BCAM, CELF2, CLEC2B, CLIP1, CLU, CSDC2, GPRASP1, GRK5, ITGA6, MRC1, MYL9, PIK3R1, SPEG, TPPP3

Column: Image1.pdf-1-FAM149A
Genes (14): ABCA6, CCL23, CLDN1, FMO2, FRZB, KL, MAP3K8, MEOX2, NDRG2, NFIB, PCOLCE2, RERGL, SPON1, TJP1

Column: Image1.pdf-1-ADRA2C
Genes (14): ABLIM1, APOL3, CLIC2, EGFL7, ERG, ID1, LRRC32, MMP23B, PALMD, PLCB4, SPRY1, THBD, THSD7A, TMEM204

Column: Image1.pdf-1-PRC1
Genes (14): BUB1B, CCNB2, CENPU, CKS2, DTL, EZH2, GGH, KIF11, MAD2L1, MELK, PTTG1, RAD51AP1, TPX2, TYMS
